Gene lists read by software from the paper's tables and supplementary files (Rummagene). Names were converted to human gene symbols, whatever the organism studied; row order is not kept.

Genes (48): ATP9B, CABLES2, CACNA2D3, CHCHD10, CNOT12, ECI1, EPAS1, EPB41L5, FBLN2, FLAD1, FLI1, FUT8, GJA3, GLI2, HLCS, HOXB1, HOXB9, IFITM10, KIF16B, KREMEN2, LGALS3BP, LPAR5, MATCAP1, MKNK2, MLLT10, MROH1, MUC5AC, NPHP1, P2RY6, PGBD5, PHACTR3, PLEKHN1, PPP1R14A, PRKCZ, PTPRG, PXDNL, RIN2, SH3BP4, STRN4, TBC1D1, TBCD, THEMIS, TMPRSS4, WIPF1, ZFPM1, ZNF331, ZNF496, ZNF518B
Column: 13148_2025_Article_2041.nxml-Table_5-Gene

Paper: PMC12866419
